Paper: PMC8068154
Gene lists read by software from the paper's tables and supplementary files (Rummagene). Names were converted to human gene symbols, whatever the organism studied; row order is not kept.

Column: ijms-22-03851.nxml--Common
Caption: proteins were only carried by BMSC-EVs and 41 proteins were only present in ADSC-EVs (**Table 2**)  List of Proteins Expressed in BMSC and ADSC-EVs. Proteins were indicated with their gene symbol and divided in three groups accordingly to their common expression in both MSC-EVs (Common), expression only in BMSC-EVs (BMSC-EV) or ADSC-EVs (ADSC-EV)ADGRB1ALPPANGPT1BMP5BMP7C2CCHCR1CCL19CCL28CCL4CHI3L1CKBCLUCSF2RACXCL2DKK4EPXFGF10FGF16FGF18GDF1GFRA3HRGIAPPIL1R1IL1RL1IL2RBIL9LAG3LHCGRLTAMMP20MSX1MUC16PDGFRBSCGB2A2TNFTNFRSF13CTNFRSF8TNNC1UBB
Genes (38): TFRC, APOC3, MSTN, GDF11, IL15, TNK2, CSF2, GH1, IL1A, INSR, GDF5, CXCL8, LALBA, IL21, CNTFR, IL7, IL2, GREM1, DEFB1, TXNIP, IL36R, GZMA, IL5, ENPP2, GDF3, S1PR1, CNTF, SLC2A5, KRT19, MET, IL13, TGFB1, F13A1, IFNG, ALDOC, GDF9, IL6, SERPING1

Column: ijms-22-03851.nxml--BMSC-EV
Genes (24): NRG3, POMC, NPTX1, LYN, TEC, THBS1, A1BG, PDGFRA, CCL2, RET, CLUL1, S100A8, IL10, APOA4, FN1, CKM, MAN2B1, RIOX2, CXCL1, EPO, CXCL9, CSF3, MUSK, ALDOA

Column: ijms-22-03851.nxml--ADSC-EV
Genes (41): ADGRB1, PDGFRB, CCL19, UBB, HRG, IL2RB, TNFRSF13C, CXCL2, FGF16, MMP20, TNFRSF8, IL9, MUC16, CCL4, MSX1, LHCGR, LTA, IL33R, FGF18, CCL28, ANGPT1, BMP5, IAPP, CHI3L1, CCHCR1, IL1R1, C2, TNF, ALPP, DKK4, BMP7, EPX, TNNC1, CKB, CLU, GFRA3, SCGB2A2, CSF2RA, LAG3, FGF10, GDF1
